Paper: PMC9051124
Source: Rummagene, which extracts columns of genes from supplementary tables. Genes are given as human symbols even where the study used another organism, and not in the table's order.

Column: 41598_2022_10077_MOESM4_ESM.doc-4-Symbol
Caption: JF**1**  Supplementary Information 1
Genes (6): ACAN LPL BGLAP RUNX2 SOX9 PPARG
